Gene lists read by software from the paper's tables and supplementary files (Rummagene). Names were converted to human gene symbols, whatever the organism studied; row order is not kept.

Genes (10): ACTB, ACTN2, DAG1, DMD, MYH3, MYH7, MYH8, MYMK, MYOG, TNNI1
Column: 41598_2020_78987_MOESM1_ESM.docx-1-Gene_name
Caption: genes in the genomic DNA of these cells was confirmed by PCR analysis (Figure **S1**)  Supplementary Information

Paper: PMC7744552
